Paper: PMC4254320
Gene lists read by software from the paper's tables and supplementary files (Rummagene). Names were converted to human gene symbols, whatever the organism studied; row order is not kept.

Column: v1.xml-Table_1-Gene
Genes (10): ATM, ERCC2, EXO1, LMNA, PMS2, SIRT1, SIRT3, TERT, TP53, WRN
